Paper: PMC12591276
Source: Rummagene, which extracts columns of genes from supplementary tables. Genes are given as human symbols even where the study used another organism, and not in the table's order.

Column: JBO-030-118001.nxml-Table_1-Group
Genes (6): PRB3, CLIC1, GPANK1, MSH5, C6orf47, BAG6
